Paper: PMC4580625 (part 9 of 22)
Source: Rummagene, which extracts columns of genes from supplementary tables. Genes are given as human symbols even where the study used another organism, and not in the table's order.

Column: pone.0138726.s006.xlsx-Immune_molecular_modules-CSF1R_mod
Genes (99): RPS6KA4 SPRED1 ERMAP UGGT2 GLB1 EPB41L3 CLCN5 COL8A2 HK1 TMEM150B PLAGL2 CNTLN GAS2L1 CREG1 LDLRAD3 SLC37A2 IL17RC STAC3 AP1S2 TGFBI ITSN1 CD33 INSR NIBAN2 KCNK6 ADAM15 DLG4 CPM RTN1 GPBAR1 CPVL PNKD MAN2B1 KCTD12 STAB1 ADAP2 CD300C CAMK1 CCDC88A KCTD15 CYBB TPP1 CD68 PLA2G4A MTMR11 CD86 FUCA2 TTYH3 LILRB4 DAGLA CD36 PLCB3 FCN1 CARD9 HNMT MS4A14 TM9SF4 MPEG1 PLXNB2 PLD3 COMMD9 NHSL3 OAF MS4A7 MS4A6A NLN CTSB SLC43A3 FXYD6 ARHGEF10L MITF NAGA CYFIP1 HEXB ALDH2 IQSEC2 ZNF385A MRAS LRP1 CD1D SLC39A11 FZD1 ANXA2 CCDC149 RAB34 DUSP3 AIFM3 SLC7A7 STARD8 LOXL3 RIN1 TNFSF13 ADA2 CSF1R SDC3 FBP1 PSAP NEURL1 MYCL

Column: pone.0138726.s006.xlsx-Immune_molecular_modules-CSF2RA_mod
Genes (99): RAB3D CAP1 NCF2 DCP2 IMPDH1 RTN3 CPQ ANPEP NFAM1 GLIPR2 VSIR ATP6V1A SIRPB2 LILRB3 TXNRD1 SLCO3A1 UBE2R2 MYO1F WAS TM6SF1 RRAGD EEPD1 SPI1 SH3KBP1 CYB5R4 RAB31 VAV1 ZNF516 ITGAX SLC16A5 CAPZA2 CMTM6 CSF2RA NPL ARPC5 WBP1L NLRP12 RBPJ MAPK3 SNX27 AGO4 ZMPSTE24 MCU ATP6V1B2 HCK ARID3A TLR2 SLC12A9 SERINC3 IFNGR2 IGSF6 HCLS1 TM9SF2 GNAI2 BST1 RASSF2 PSEN1 PFKFB4 SLC43A2 DENND10 LRRC25 IL17RA ZBTB7B RCOR1 LILRA2 SIRPB1 ZNF213 TBL1X TMEM127 CCPG1 PTAFR TMBIM6 DOK3 ST3GAL6 C1RL ARL11 TALDO1 MTMR3 NUMB RBM47 SLC9A1 ZNF467 ANKRD13D JAML KIF13A ANP32A RAB7A CHST15 PTTG1IP SNAP23 RASGRP4 PRKCD CD58 GDE1 ARAP1 OPRL1 LCP1 TLR8 SIRPA

Column: pone.0138726.s006.xlsx-Immune_molecular_modules-CSF2RB_mod
Genes (99): RAF1 CFLAR RALB ANKRD13A RASSF3 HSDL2 PACSIN2 DENND5A SLC6A6 DENND3 STAG2 FNIP1 WIPF1 FAM53C TET2 VPS4B AQP9 XPO6 ARHGAP27 LRRK2 N4BP1 DOCK5 SOD2 PPP1R18 FOXO4 CD46 SHOC2 PBX2 PRKAR1A ZFYVE16 SUSD6 MTMR3 FMNL1 PPP4R1 TMEM154 ST3GAL2 SLC25A44 MXD1 TFE3 ACAP2 NOTCH1 RNF149 ADAM8 NBR1 UBXN2B ST8SIA4 NABP1 LAMP2 WIPF2 NRDC MARK2 MSL1 MYO1F ZDHHC18 PJA2 REPS2 MAP2K4 CARD8 NCOA1 NPEPPS STAT3 CTBS CANT1 TECPR2 LYN STK40 STX3 EGLN1 LRP10 ALPK1 WWP2 SSH2 SPAG9 RBM23 ARHGAP26 IGSF6 CSF2RB UBR2 USP32 PAK2 TNFRSF10C CXCR2 NUMB GK TMEM43 ACTN1 OSBPL2 PHF20L1 ECE1 F11R SEC14L1 TLR1 MEFV PTEN GMIP PREX1 PICALM GLT1D1 PTPRC

Column: pone.0138726.s006.xlsx-Immune_molecular_modules-CSF3R_mod
Genes (99): YIPF3 C1RL NFYC ARHGAP26 MYO1F HCK XPO6 ITGAX ACOX1 PACSIN2 PICALM UBAP1 MVP TNFRSF1A RNF149 NUMB TSC22D4 STK40 CANT1 MTMR3 MBOAT7 ALPK1 GMIP ACTN1 DGAT2 C3orf62 LPAR2 ARHGAP30 SLC19A1 MSRB1 UNC13D LRRC25 CYTH4 ATG16L2 ECE1 GLT1D1 SSH2 UBXN2B SLC25A44 FPR1 STX3 CNN2 ABTB1 SLC25A37 DENND3 LRP10 IL17RA WWP2 DOK3 MBOAT2 PPP1R18 VAV1 MARK2 FMNL1 LSP1 LRFN1 ADAM8 CSF3R THOC5 APBB1IP RALB SBNO2 MOB3A WAS FCGR2A RAC2 RPS6KA1 PFKFB4 STAT3 ATOSB GPSM3 TFE3 ANXA11 NRDC NCF2 SPI1 ARHGAP27 PDLIM7 RASGRP4 RTF2 HCLS1 LIN7A TNIP1 LILRB3 WBP2 ANP32A PHF21A RARA SLCO3A1 APOBR MXD3 NCF4 FLOT1 ST3GAL2 AQP9 VASP DGCR2 PHC2 RAPGEFL1

Column: pone.0138726.s006.xlsx-Immune_molecular_modules-CTLA4_mod
Genes (91): HSF4 ICOS PPP1R3F PLCL1 FBXL16 EPHX2 MAL NFRKB TESPA1 RNF207 RTKN2 TJP3 LRIG1 CFAP36 GPA33 RHPN1 CD5 BAG3 ANK3 THEM4 SGPP2 NOS3 MFHAS1 TBC1D4 IL6ST CD28 FBXL8 GALT DGKA UBASH3A HAPLN3 FAM241B GOLGA7B GRPEL2 IL2RA TSHZ2 HABP4 IL7R GCNT4 EDAR REXO2 CD40LG CEP170B ALS2CL ATP8B2 TRAT1 CASP6 BCL11B AP3M2 ADAMTSL5 SEMA3G RAB15 CCR4 FAAH2 SARDH MDFIC TNFRSF25 TCEA3 ST8SIA1 MCOLN3 ADTRP CTLA4 PBX4 FHIT VSIG1 CD6 HKDC1 TTC39C FBLN7 RCAN3 FOXP3 AXIN2 TRIM46 AQP3 CDC14A ST6GALNAC1 CACNA1I MAF ACSL6 DPP4 INPP4B HLF SLC22A17 WNT7A TSPAN18 PLD6 LINS1 FAM184A IL11RA ISM1 TCF7

Column: pone.0138726.s006.xlsx-Immune_molecular_modules-CXCR1_mod
Genes (100): SLC19A1 IP6K1 TSEN34 MBOAT7 STX3 STAT3 GPSM3 MXD3 H2AC6 JPT1 TMEM154 GMPR2 MXD1 TDP2 AQP9 HLA-E CNN2 OSBPL2 PTEN LITAF PDLIM7 RALB FPR2 PACSIN2 RNF149 APOBR R3HDM4 GK LRFN1 HSPA1A COP1 ST6GALNAC2 NPEPPS MSRB1 PFKFB4 CMTM2 NRBF2 UNC13D CXCR2 SLC25A44 RTF2 ATG16L2 UIMC1 FGD3 LY96 WAS CXCR1 PPP1R3B ABTB1 DGCR2 YIPF3 PRR13 FRAT2 RAC2 CSF3R SIGLEC5 FBXL5 NRDC FPR1 VASP FKBPL UBE2B NCF2 SDCBP UBAP1 CASP4 ARHGAP25 CCNDBP1 PHC2 REPS2 PIP4P2 ACTN1 TSC22D4 MNDA LYRM1 RASSF3 CANT1 CEACAM3 TNFRSF1A ALPK1 ADAM8 HSPA6 CKLF VAV1 NADK FCGR2A PPP1R18 DNTTIP1 NCF4 XPO6 WBP2 APBB1IP KCNJ15 GCA VRK3 TNFRSF10C LRP10 ZDHHC18 NDEL1 RBM23

Column: pone.0138726.s006.xlsx-Immune_molecular_modules-CXCR2_mod
Genes (99): LAMP2 ARHGAP25 OSBPL2 STAT3 TMEM154 ITM2B FMNL1 MNDA CD46 OSGIN2 TLR1 CSF2RB TNFRSF10C FOXO4 PPP1R18 ACTN1 CXCR1 PTEN CARD8 N4BP1 F11R PPP4R1 TREML2 LITAF KCNJ15 CANT1 ZDHHC18 TMCC3 PREX1 RASSF3 FBXL5 CXCR2 ANKRD13A RIPOR2 RAF1 ST8SIA4 LRP10 FCGR2A DHX34 STXBP3 PICALM PIP4P2 UIMC1 CEACAM3 NABP1 RBM23 MXD1 CEP63 PACSIN2 DENND3 NPEPPS HSDL2 MSL1 FPR2 TMEM71 COP1 AQP9 NRDC WIPF1 RNF149 ALPK1 REPS2 STX3 STK40 GK MAP2K4 CASC3 CTBS ARHGAP27 WBP2 TMEM43 XPO6 NEDD9 UBR2 HAL UBXN2B EGLN1 SDCBP PBX2 SOD2 TECPR2 RALB XKR8 GLT1D1 SLC44A2 ST6GALNAC2 VMP1 NRBF2 CYRIB ADAM8 FAS C3orf62 SEC14L1 PPP1R3B SLC6A6 TDP2 NUMB TSC22D4 SLC25A44

Column: pone.0138726.s006.xlsx-Immune_molecular_modules-CXCR3_mod
Genes (91): SLC43A1 DRC2 SMG6 TSFM CD96 FEN1 GPR171 DLG3 KLRG1 ABHD14A NCOR2 PTTG1 ESYT1 LIME1 SPOCK2 CDC25B WDR54 SLC16A1 TTC16 CCL5 MRPL10 GATA3 MAD2L1 DCLRE1A CD3E NAP1L4 OPTN PLAAT4 LAG3 RASAL3 CD8A STMN1 CCDC167 CD3G ATP1A3 CXCR6 IL32 BLMH KIF21A ACOT7 KIF22 PRKCQ SH2D1A WDR76 HACD3 ASTE1 CXCR3 FAHD2B RRM1 GNAO1 CD2 ERG28 SUV39H1 CD320 SKAP1 JAKMIP1 LRFN3 DBR1 SRPRB LYAR LCK TIGIT CCDC107 TPRG1 IGFBP3 SLC39A14 PJA1 FBXO31 GIPC1 HSPH1 PRR5 GZMK CNPY4 TMEM106C ZBTB9 S1PR1 MAGED2 GRAP2 B4GALT3 AGFG2 TECR MCM6 EVA1C TSC22D1 CD3D NDUFAF4 SLA2 MRPL49 RANGAP1 GOT1 PERP

Column: pone.0138726.s006.xlsx-Immune_molecular_modules-CXCR4_mod
Genes (97): HIP1R POLM AFF3 LEMD3 ZNF165 ZBTB24 ZNF711 CFAP184 LARGE2 CHD7 TCTN1 MAP3K9 BEND5 PLPP5 SP140L ANKRD37 SLC2A1 RABEP1 FCRL1 DORIP1 BTG1 EIF1AD P2RY10 CNKSR2 ZNF844 TSPAN13 ZNF737 SNX22 NT5E ADARB1 LARGE1 PIP4P1 ZNF273 IFNLR1 MGAT5 EPB41L5 JUND FCHSD2 PPFIBP1 RAB30 STAP1 MATN1 MMP11 ABCB4 EIF2AK3 RALGPS2 TSC22D3 GNG7 QSOX2 ZHX2 PRDM4 SLC6A16 TPD52 CNN3 KLHL14 CDCA7L EBF1 ACBD3 ZNF669 TRIM13 STRBP BCL7A SEL1L3 IFT57 SNX25 PAIP2B CD19 ZNF667 CXCR4 ZCCHC7 ZNF721 CLEC17A PAWR ENAH PPP4R3A ZNF821 PTPRK AGBL2 FADS3 ZNF518B FOXO1 LY9 BACH2 BIRC3 TAPT1 SAV1 C12orf42 HARBI1 PAX5 USPL1 ZNF85 FANCD2 PHF1 CSNK1G3 STIM2 HELQ TAF1D

Column: pone.0138726.s006.xlsx-Immune_molecular_modules-CXCR5_mod
Genes (90): AGPAT5 SLC9A7 RALGPS2 ENAH SWAP70 SMC6 SAV1 CDCA7L PTPRK CD40 COBLL1 BCL11A FCHSD2 AFF3 KHDRBS2 DENND5B KLHL14 FFAR1 CELSR1 POU2AF1 MYO1B BLNK BACH2 NIBAN3 PAWR AHNAK2 GGA2 LAMC1 ZNF860 RABEP1 PAX5 NEK8 BEND4 ABCB4 RAB30 UGT8 CD72 PNPLA7 HLA-DOA USP6NL BIRC3 HIP1R PALM2AKAP2 CD22 PLEKHG1 ZDHHC23 FCRL2 COL19A1 LAMA5 MAP3K9 GNG7 BCL7A MGAT5 FADS3 FCRL1 SIPA1L3 EIF2AK3 TNFRSF13C DIRAS1 SLC2A5 LARGE1 SNX22 STRBP SEL1L3 RASGRP3 PMEPA1 ZCCHC7 CD19 FCER2 SCN4A TPD52 MS4A1 DMXL1 BANK1 FARP2 TSPAN13 QSOX2 SCN3A ITPR1 CIITA ADD2 ICOSLG CR2 CXCR5 PIK3C2B MOB3B TCF4 EBF1 CLEC17A MTCL1

Column: pone.0138726.s006.xlsx-Immune_molecular_modules-CXCR6_mod
Genes (98): MRFAP1L1 PDGFB IGIP NT5M ENKUR MTLN LIX1L CCR5 PLAAT4 FAM78A CCDC127 RCC1L SNRNP40 PEX11B KEAP1 MRPL50 HACD3 OST4 PSMB5 FARSA TSLIG3B LPXN ARFRP1 PDZD11 ZBTB9 OGFOD1 UBA52 CD27 TP53RK GOT1 MRPS18B TMEM223 METTL13 TMEM203 GPR171 PYGO2 AHSA1 PUS3 CD2 GIMAP6 CCT7 MRPL17 FANCF RANGAP1 EIF2S1 MRPL35 SIT1 TM2D2 PAQR8 STIP1 CCT4 PARG TMEM102 CDK4 PTCRA PIGU PPME1 PHB1 ICAM2 ZSWIM3 UBL4A ELP3 SCAMP5 OLFM2 DOLK HSPA8 OBI1 ZNF526 LEO1 ARL2 FAM50B VKORC1L1 NIF3L1 MLYCD PTGES3 PPIL1 GIMAP5 TUBB PYM1 TMEM186 RUVBL1 ZNF691 MON1A HPF1 ASF1A ORC5 GYPC TSPAN5 RPA1 INTS5 PYCR2 CXCR6 AARS1 GIMAP7 MRPS14 GIMAP1 THYN1 SRPRB

Column: pone.0138726.s006.xlsx-Immune_molecular_modules-DDR1_mod
Genes (95): PLPP5 STRBP FBXO10 KHDRBS2 SEL1L3 SLC9A7 LARGE2 BCL7A KLF8 TNFRSF13C DENND5B LARGE1 MS4A1 EBF1 FCRL1 ADD2 PTPRK ZNF711 TCF4 C12orf42 STAP1 SMC6 USP6NL RABEP1 ADAM28 ZNF860 SAV1 HLA-DOA NEK8 PAX5 CD19 FADS3 DPF3 NIBAN3 ZCCHC7 SNX25 FCRL2 SNX22 KCNIP2 ABCB4 PAWR SIPA1L3 GGA2 CACNA1F CYP2U1 OSBPL10 CELSR1 MAP3K9 TRAF5 LAMA5 ITPR1 COBLL1 LAMC1 TOP6BL TCF3 BEND5 PNPLA7 BTLA RAB30 GNG7 SWAP70 HIP1R CFAP418 CDCA7L DDR1 RALGPS2 PAIP2B BIRC3 BANK1 TPD52 SYNPO ZDHHC23 PPFIBP1 KLHL14 FCER2 EFCAB13 CCDC106 BLNK E2F5 AFF3 BACH2 QRSL1 CD200 BCL11A IFT57 CD22 IFNLR1 TEAD2 NUP88 POU2AF1 BEND4 CNR2 BLK SPPL2B QSOX2

Column: pone.0138726.s006.xlsx-Immune_molecular_modules-DPP4_mod
Genes (94): GP5 RASGRP1 BICDL1 RETREG1 GOLGA7B RASGRF2 TMEM116 ICOS TRABD2A OXNAD1 SATB1 UBASH3A PLCG1 TESPA1 KIF2A RHPN1 CDC14A HPCAL4 ENO2 NOS3 MAN1C1 ATP8B2 SIRPG LINS1 MDFIC MFHAS1 PCNX2 MAL RNF157 MID2 CDC50B SPOCK2 PPP1R3F RCAN3 HID1 SV2A INPP4B TTC39C TJP3 ZNF862 TBC1D4 PBX4 DPP4 HAPLN3 LEF1 AQP3 AMIGO1 GLB1L3 TRAT1 LRIG1 SNPH IL7R IL11RA LMTK3 IFT38 EPHX2 DGKA TC2N NIPAL3 DOCK9 CD28 TRIM46 ACSL6 ADAMTSL5 EEIG1 PLEKHB1 TLE2 TSPAN18 CACNA1I FBXL16 SLC22A17 MLLT3 ITGA6 ABCD2 VSIG1 IGSF9B THEM4 CAMK4 ITK KIF5C HABP4 GCNT4 NAP1L3 BCL11B CCDC85C TCEA3 LRATD2 CD5 NDRG2 TCF7 CDR2 PRKCA TNFRSF25 CD6

Column: pone.0138726.s006.xlsx-Immune_molecular_modules-EMR2_mod
Genes (99): MCU AGO4 IQGAP1 ABHD2 LILRB3 SLC25A44 GMIP PAK2 TLN1 ARID3A SNAP23 MTMR3 BCL6 VPS8 TLR8 UBXN2B LMTK1 GLT1D1 SLCO3A1 ACAP2 IL1R1 CAP1 ACTR3 CREB5 ANPEP PICALM GIT2 SH3GLB1 ASAP1 MANSC1 ALOX5 SOS2 IFNAR2 TECPR2 SVIL CAB39 NLRP12 PPP4R2 RALGAPA2 TGFA PJA2 STAT5B DYSF USP32 PRKAR1A MYH9 ECE1 CHST15 RAB7A CSF2RA ATP6V1A FAR1 C1RL BLTP3B ALPK1 MBOAT2 VNN2 RTN3 ZNF516 GOLM2 TSHZ3 ITGAX CPEB4 CRISPLD2 LCP1 IFNAR1 PTPRC APBB1IP PTPRJ DOK3 TLR1 KIF13A PHF21A HRH2 PADI2 RASGRP4 NIBAN1 RASSF2 MGAM IL17RA SIRPA RAB31 NRDC PLXNC1 MEGF9 STEAP4 ATF6 LPCAT2 SORL1 LIN7A WDFY3 HIPK3 ADGRE2 ZBTB7B KIF1B NBR1 NUMB PYGL NATD1

Column: pone.0138726.s006.xlsx-Immune_molecular_modules-ENG_mod
Genes (100): GLUD1 CD300C SNX33 PNKD PLXNB2 EMC10 RNH1 RTL8C CARD9 ANXA2 ADAM15 FNDC10 NIBAN2 FXYD6 RASSF4 DHRS4L2 CACNA2D3 PDIA5 ZNF385A MTCH2 MIER2 CLPB SELENON CRYL1 VDAC1 ASGR1 HDHD5 VTI1B EFTUD2 DLG4 CYFIP1 GSTP1 MARVELD1 CTSB CAMK1 LDLRAD3 CACNA2D4 SLC4A2 FBP1 ENG COMMD9 CRTAP CCDC88A PEPD DDX41 EIF4EBP1 CES2 SRD5A1 KDELR1 SLC27A1 GAS2L1 G6PC3 PLBD2 SND1 OAF FUCA2 AK2 KCTD15 MRAS CS PLCB3 TTYH2 TXNRD2 AGAP3 NIPSNAP2 GLCE S100A10 XXYLT1 LRP1 ATP1B3 AAMP CLEC10A NIPSNAP3A RUSC2 CPNE8 DENND6B ARHGEF10L IL17RC CPVL ANO6 ATP5F1B RAB34 UBXN11 HNMT RIN1 RPS6KA4 TSPAN4 SLC43A3 NAGA COMT PLOD3 DHRS4 IDH3G SLC29A3 PLD3 PSMB2 SLC66A3 TGFBI IQSEC2 PEDS1

Column: pone.0138726.s006.xlsx-Immune_molecular_modules-ENPP3_mod
Genes (96): PCDH1 GFOD1 VANGL1 BAALC HRH4 SH2D1B RTKN ACTR8 ENPP3 TRPV3 SLFN13 ADAMTS1 PLA2G6 TFDP2 ARK2C LMBRD2 IL33R IL12RB2 PTGER3 KCTD10 ARVCF PDGFRB HES6 KIT AKAP12 PRF1 GK5 SCCPDH SSX2IP EEF2K CACNG6 TKTL1 ELOVL6 CDHR1 FAT4 SGSM1 NTRK1 CLC GCSAML CD200R1 RMDN3 CCNA1 B3GNT7 CHST2 GATA2 ALS2 CEP78 NUDT11 YES1 SLC24A3 TTC38 ERBB2 CPA3 COLQ EPAS1 S1PR5 CA8 AKAP5 TEX30 TEC NMUR1 CRIM1 RHOBTB3 ERMP1 YPEL1 NLRP2 SLC45A3 POFUT4 HDC PAFAH2 GNPTAB PPM1L USP49 ANKMY2 CACNG8 MS4A2 CORO6 ARHGEF12 RAB27B STARD4 MS4A3 SACM1L NCR1 LRP12 DIP2A NCAM1 HIPK2 CD38 LRRC43 FCER1A ITGB8 IL2RB MLC1 TIE1 C1orf174 SOCS2

Column: pone.0138726.s006.xlsx-Immune_molecular_modules-ENTPD1_mod
Genes (100): FNIP1 RNF141 MAP3K2 MTMR3 MCU TBC1D1 LYN ZFYVE16 ZNF516 SNAP23 PELI2 KIF13A RAB7A ASAP1 RASSF2 ATP6V1A ARID3A KIAA0232 ARHGAP27 CREB5 ARL11 SLC6A6 AGO4 ATG16L2 USP32 NCF2 STK38L STAT6 GIT2 IL17RA SP1 PTAFR PAK2 PAPOLA WWP2 CDK19 RBM47 KDM4B DOK3 ENTPD1 ANTXR2 NRDC ANKRD13A NUMB SNX10 TET2 HIPK3 MTMR10 LIN7A RAB11FIP1 DOCK5 LMBRD1 PLXNC1 HSDL2 KDM6B MARK2 CYB5R4 REPS2 DENND5A ALOX5 BLTP3B BEST1 SNX27 IFNAR1 SUSD6 RCOR1 DENND3 APAF1 PACSIN2 TLR6 RASGRP4 LAMP2 ZBTB34 STX3 NPL SSH2 SPOPL UBXN2B PRKAR1A ACAP2 GRB2 SHOC2 CHST15 LILRB3 PFKFB4 ARHGEF2 LPGAT1 LYST MEGF9 GLT1D1 USP4 PICALM IL13RA1 TLE3 GMIP TFE3 OSBPL11 UBE2W SNX18 GAB2

Column: pone.0138726.s006.xlsx-Immune_molecular_modules-ERBB2_mod
Genes (97): AUTS2 PODN MVD PPM1L NUDT11 LCN12 SGSM1 YPEL1 ERMP1 ABHD17A PCDH1 ERBB2 SLFN13 CAPN15 CRIM1 NCR1 IL2RB AKAP5 POFUT4 ADGRG5 PDGFD S1PR5 KCTD10 TBX21 KLRF1 FASLG KIFC3 ENPP5 ADAMTS1 MLC1 CLIC3 B4GALT6 GNPTAB PTGDR NCALD B3GNT7 ST8SIA6 CEP78 GFOD1 FEZ1 C1orf174 NMUR1 PRSS23 ARHGEF12 ARVCF AKR1C3 RHOBTB3 CARMIL3 COLQ SH2D1B KLRD1 GK5 FGFBP2 CD247 RAB27B C1orf21 ADGRG1 TOGARAM2 RAMP1 CHST12 GZMB TBC1D31 NCAM1 MMP23B DTHD1 ELOVL6 ARK2C PYHIN1 FAT4 PRF1 BNC2 CHST2 PIF1 PAFAH2 SSX2IP LLGL2 OSBPL5 TTC38 AJM1 LRRC43 TFDP2 MATK RASSF1 CERCAM PHLDB2 LIM2 PDGFRB SH2D2A AXIN1 GNLY MIB2 TRPV3 TSPOAP1 RTKN VANGL1 KLRC1 SPON2

Column: pone.0138726.s006.xlsx-Immune_molecular_modules-EVI2B_mod
Genes (99): LRRK2 IL13RA1 FCGR2A OSBPL11 VMP1 FLI1 SCLT1 ACAP2 PAK2 LYN CTBS ARHGAP27 CPPED1 PBX2 RNF149 ITPK1 GIT2 TFE3 HSD17B11 LSP1 CYRIB MEFV USP15 UIMC1 EVI2B DENND5A REPS2 RASGRP4 RAB7A RALB MXD1 FBXL5 STX3 STK38L PTEN ACTN1 RBM23 WBP2 PDLIM2 CHST15 NUMB TLR4 ZNF267 WWP2 ITM2B PELI2 NT5C2 PICALM RAB11FIP1 PILRA RTF2 RRAGD BEST1 SDCBP NEDD9 TANK ST6GALNAC2 CEP63 GMPR2 USP32 TUT7 CPQ PAK1 PRMT2IP SP1 UBXN2B NRDC FMNL1 SLCO3A1 CHMP3 CXCR2 STAT3 LAMP2 NCF2 ARHGAP26 GAB2 PIP4P2 RNF13 ANP32A IGSF6 TMEM154 RASSF3 CYB5R4 WIPF1 ST8SIA4 NABP1 RAF1 RNF19B ANKRD13A TOX4 WAC RARA DENND3 NADK DOCK5 PPP1R18 PLEKHM1 MNDA TAF12

Column: pone.0138726.s006.xlsx-Immune_molecular_modules-F11R_mod
Genes (100): HSDL2 SEC14L1 CPQ ADAM8 SLCO3A1 WBP2 C5AR2 NBR1 ITM2B TMEM71 RALB NCOA4 CD46 GMPR2 RAF1 C3orf62 COP1 RAB11FIP1 PAK1 SDCBP RTF2 PAK2 ZDHHC18 STAT3 OAZ2 PIP4P2 FOXO4 F11R IL13RA1 SUSD6 RASSF3 CRK DENND5A RYBP PPP4R1 IGSF6 PBX2 SPAG9 YIPF3 SLC6A6 CANT1 IP6K1 LRP10 CXCR2 LAMP2 GLT1D1 WWP2 VMP1 UBE2W REPS2 ST8SIA4 CPPED1 RNF19B PREX1 ABHD5 ZFAND3 NDEL1 MBOAT7 PRKAR1A PDLIM2 ARHGAP27 MSL1 NRDC CYRIB XKR8 TMEM43 MYO1F SOD2 MARK2 RBM23 NUMB XPO6 RNF149 RASSF2 PPP1R18 NPEPPS MAP2K4 PACSIN2 LASP1 LYN BEST1 TMEM154 VAV1 CHMP3 FMNL1 DHX34 CSF2RB STK40 TNFRSF10C PTAFR TFE3 NCF2 STX3 OSBPL2 ACTN1 HSD17B11 CTBS NAB1 SLC19A1 DENND3

Column: pone.0138726.s006.xlsx-Immune_molecular_modules-F3_mod
Genes (97): RAP2B SERTAD1 EHD4 SPHK1 SOCS6 PTX3 SLC3A2 DUSP6 PI4K2A PHLDA2 CD300E ARF6 HES1 AHR CCL2 NMD3 SNAI1 MFSD2A LAMB3 EMP3 CCRL2 EREG NLRP3 EMP1 BCL7B ADRA2B SERPINB2 MAPK6 SGK1 ATP1B1 GAS2L3 FOSL1 ASTL TUBA1C RASGEF1B MMP19 S1PR3 PLAUR RGL1 HIC1 TUBB6 PPIF EGR2 HBEGF MEX3B LHFPL2 KLF10 IFI30 ZBTB43 HMGA1 DIPK2A NAB2 ADO CYB5D1 PNP TCN2 CDKN1A CTSL SPRY2 CXCL2 LGALS3 DDX21 TMED5 ATF5 ABHD16B PHACTR1 RNF152 TOMM40L EAF1 PER2 TRMT6 IL1B MN1 CXCL3 DDIT3 TICAM1 NAAA IFITM10 SLC16A6 TLNRD1 INSIG1 IRF2BP2 CCL7 RRAD PHLDA1 SDC4 NRIP3 STX1A F3 SRC CDCA4 MAFB PLAA COXFA4L3 NRARP NRROS GPR183

Column: pone.0138726.s006.xlsx-Immune_molecular_modules-FAS_mod
Genes (99): B2M TMEM71 ARFIP1 PKN2 NABP1 RALB FAM120AOS SERINC1 LYN RASSF3 PPP4R1 PIP4P2 ITM2B MSL1 VMP1 ZNF674 CHMP3 PICALM LRRK2 CYRIB FBXL5 SLU7 F11R FAS TDP2 HSD17B11 BTN2A1 MNDA H2AC6 ACTN1 N4BP1 LCP2 RBM23 SPAG9 USP15 STAT3 OSGIN2 CASP4 ST8SIA4 STXBP3 UIMC1 SDCBP CHIC2 SOD2 STAG2 PTEN CEP63 MAP2K4 EPHB1 ARHGAP26 FYB1 WBP2 ZNF200 TOPORS STX3 CTBS RAF1 HLA-E NEK7 TUT7 MIER1 NADK CSF2RB PAK1 SEC14L1 NAB1 WIPF1 GK NRBF2 OSBPL2 CD46 UBR2 DENND5A ZDHHC18 RFFL EGLN1 PBX2 CARD8 RYBP TMEM154 CXCR2 CLEC2B RNF149 IRF2 COP1 NEDD9 MXD1 RAB5A GBP2 MEFV CFAP58 LAMP2 ABHD3 RNF13 DGLUCY RNF19B ANKRD13A UBE2B ZNF267

Column: pone.0138726.s006.xlsx-Immune_molecular_modules-FCAR_mod
Genes (99): STK17B KCNQ1 ICAM1 DYNLT4 CTNNA1 FCAR CSGALNACT2 MACROH2A1 LEPROT DENND1A CD302 DNAJB12 PLEKHB2 TRIB1 NCSTN MCL1 TRIQK CHMP4B PFKFB3 RIPK2 SRF LRRFIP2 HPSE BTBD19 MNT HIF1A SLC15A3 LACTB TPM3 MAML3 RAB1A NUDT16 ZSWIM6 RRP12 ARSB MANBA HK2 TRIM8 STX11 PGK1 LILRB2 LAPTM4A ETS2 MAP1LC3B ZMIZ1 AZIN1 PLXDC2 FGD4 PPM1H ATP6V0C JAG1 ZNF804A TMEM170B DMXL2 STX12 TMEM167A KLHL18 NEU1 PPP2CA SLC16A6 BNIP2 ASAH1 MCTP1 APLP2 MAP3K3 DCTN4 CSNK1A1 RELT SPATA6 MTF1 VAMP3 CUX1 FAM110B CATIP TPCN2 PPT1 C9orf72 CDC42EP3 PLAUR EIF4G2 MCOLN1 CTSS ZBTB47 PTPRE ATP11A DPYD SGK1 KDM1B CHP1 HSBP1 MBD2 C17orf107 AKIRIN2 CDC42EP4 SLC49A4 CWC25 TNFRSF10B ANKRD50 GDAP2

Column: pone.0138726.s006.xlsx-Immune_molecular_modules-FCER2_mod
Genes (94): KLHL14 CRIP3 MOB3B FCER2 STRBP CD72 BTLA DERL3 HLA-DOB NIBAN3 DDR1 PLPP5 TSPAN33 PMEPA1 PKIG TAPT1 FCRL1 SAV1 TOP6BL LAMC1 CDCA7L SEL1L3 SWAP70 NEK8 TPD52 CD22 PNOC DPF3 CCDC106 CR2 LAMA5 PAX5 TSPAN13 SLC9A7 KMO HLA-DOA RALGPS2 CD200 KHDRBS2 TCL1A CD19 QRSL1 SMC6 USP6NL BEND4 FCRL2 FCRLA LARGE2 POU2AF1 TCF3 BANK1 CD40 GNG7 GUCD1 TNFRSF13C SCN4A STAP1 BLK ADAM28 SIPA1L3 BCL11A PCDH9 AFF3 LARGE1 SLC2A5 DYNC2I2 RAB30 PTPRK PAWR CD79A E2F5 ABCB4 FADS3 ZNF860 SNX22 EBF1 ITPR1 BLNK GGA2 TCF4 CLEC17A CNR2 ZCCHC7 MS4A1 QSOX2 CD79B BCL7A BEND5 AGPAT5 COBLL1 ENAH DENND5B KCNG1 PLEKHG1

Column: pone.0138726.s006.xlsx-Immune_molecular_modules-FCGR1A_mod
Genes (95): XRCC4 STXBP2 EHD1 OPRL1 TSPO AGTRAP PSTPIP2 PPM1M EXOSC4 SEMA4A GGT1 MMP9 TWF2 CYBC1 MROH6 MAP1S MCEMP1 VNN1 RNF10 ITPKC TMEM165 ZDHHC12 GALNT14 SIGLEC9 ANKRD22 LILRA5 ALPL PGD LRG1 CD59 MKNK1 FCER1G DNAH17 CYSTM1 PGS1 PLB1 SHKBP1 LILRA6 MAPK14 FCGR1A MSRA LRPAP1 ACTB ACAA1 S100A8 SLC16A3 B3GNT8 S100A12 FES CEACAM4 GBA1 RABAC1 IL10RB CNIH4 GYG1 RNF146 HK3 OPLAH EDEM2 VPS9D1 ATP6V1C1 GRINA OSCAR IGFLR1 GALK1 HYAL2 P4HA2 ZYX FERMT3 CD63 YIPF1 NFE2 S100A9 SERPINB1 TADA3 LTB4R CLEC4D ZNF438 ARPC1B RHOG POR PEAK3 NLRC4 PLIN5 DRAM1 NAIP MLLT1 ANO10 RGL4 SLC51A PLIN3 KLHL2 CFL1 BLOC1S1 FLOT2

Column: pone.0138726.s006.xlsx-Immune_molecular_modules-FCGR2A_mod
Genes (99): LIN7A NRDC ARHGAP27 LRFN1 RASGRP4 SH3GLB1 CKLF MSRB1 CYB5R4 RTF2 PPP1R3B AQP9 LAMP2 SLC22A4 PHC2 GPSM3 CNN2 CANT1 FPR1 RALB FRAT2 NRBF2 WBP2 COP1 SLCO3A1 STAT3 ECE1 MBOAT7 NUMB SLC25A44 TNFRSF1A IGSF6 VASP PTEN GK NCF4 GCA PFKFB4 BASP1 LITAF THOC5 CAP1 TSEN34 APOBR PDK3 LYN CSF3R STX3 GLT1D1 PICALM UBAP1 ALPK1 TSC22D4 VAV1 FBXL5 APBB1IP CXCR2 RTN3 JPT1 WAS FCGR2A PRKAR1A ACTR3 CXCR1 MXD1 PACSIN2 HAPSTR1 UBE2R2 CCPG1 XPO6 CTBS CAPZA1 CYRIB NCF2 ARHGAP26 TFE3 DNTTIP1 RARA MXD3 ANP32A FPR2 MBOAT2 ACSL1 CYTH4 HCK PRR13 GMPR2 SDCBP TLR1 CD53 PPP1R18 C1RL ACTN1 OSTF1 RNF149 LILRB3 UBXN2B HSD17B11 SBNO2

Column: pone.0138726.s006.xlsx-Immune_molecular_modules-FCGR2B_mod
Genes (97): RAPGEF3 SIK3 SP110 UTP6 USF1 ZNF296 ZNF763 RRM2B KIAA0040 MBD4 EIF4G3 ORAI2 PRKCB NGLY1 VAV3 AFTPH EFCAB12 KPTN UNC93B1 PIM2 GTPBP1 PTK2B IFT56 GTPBP2 TRAFD1 ZBP1 PLEKHF2 BLZF1 GAB1 IRAG2 FANCA MIA3 CACNA1A AMN1 TP53INP1 PLCG2 RHBDF2 BMP2K TTC21A LIG4 SAMD9L SEMA4B PRKAB1 RBM5 RBCK1 CLCN4 MFN1 ZNF350 SP100 GAPT CDK14 ISG20 INPP5D SP140 PHLPP1 IFIH1 TRIM38 AIM2 MARF1 LRWD1 C14orf93 SETX TAP2 DAPP1 HHEX PLEKHA2 CAMK1D RUBCN WWC3 MORC3 BLOC1S2 MICB SPG11 DBF4B PARP9 BTN2A2 IFI16 HSH2D CCDC97 MTMR4 RPAP3 P2RY14 WASHC4 DIP2B MTMR10 CYSLTR1 APOBEC3F DHTKD1 TDRD7 ZNG1F TAGAP STX7 TLR10 PPP2R2A FCGR2B TESK2 PRKD2

Column: pone.0138726.s006.xlsx-Immune_molecular_modules-FCGR2C_mod
Genes (96): ZEB2 MS4A4E IL15 NAPG ADAP2 KLHL15 PRLR DYNLT4 ATF3 MS4A7 INPPL1 ITSN1 AOAH TMEM170B WASHC2C PPARGC1B BLOC1S6 SNX30 SLC49A3 FUT4 INSR SDC3 GDAP2 WARS1 RUFY4 SCARB2 WDFY1 DIPK2A DIAPH2 IRGQ EXT1 TTYH3 EAF1 ZFHX3 SH2B3 PTX3 GPD2 PLXNB2 CAST EPHB2 FCN1 NLRP3 DUSP6 CPED1 RIPK2 TMED5 HPSE RBMS2 FGD6 PIWIL4 MR1 UGGT2 LYZ BTBD19 MSR1 RAB39A CYBB FCGR2C LOXL3 DENND1A BAHCC1 KSR1 TCF7L2 PLAGL2 MTMR11 MPEG1 CD300E STS CNTLN ARSB TPP1 JAK2 MYOF P2RY2 TJP2 APOA2 RNF217 CCDC88A ADPRH MAFG AZI2 SASH1 DMXL2 H1-0 APLP2 PSAP TUBA1C SLC37A2 STARD8 NHSL1 KDM1B LDLR ZC3H12C TBC1D8 CLCN5 SLC24A4

Column: pone.0138726.s006.xlsx-Immune_molecular_modules-FCGR3A_mod
Genes (99): PATL1 BROX STX3 FMNL1 GBP2 HSPA6 BTN2A1 MXD1 H2AC6 IRF2 SHISA5 ZNF200 WDTC1 FMR1 SP1 CCDC97 TMEM154 MNDA ADCY4 BRCA1 RAB8B POLB EVI2B NT5C2 RNF13 BIN2 ZNFX1 SBF2 MAP3K5 PANK2 TRAFD1 ARHGAP30 FAM120AOS UBN1 NEDD9 PAK1 TOX4 NBR1 TAP1 NADK ST8SIA4 CASP4 STAT3 ARHGAP26 UBR2 ARFIP1 CARD8 CIRSR FBXL5 RNF19B FAM8A1 BIRC2 LRRK2 TUT7 PICALM TRIM21 TBK1 TLE4 TRIM25 MEFV NMI SMCHD1 FAS FNDC3B CD300A USP15 SLU7 APOL2 CFLAR NCOA2 PTPRN2 CELF2 DGLUCY WIPF1 TMEM140 GALNT3 CFAP58 FCGR3B FCGR3A C6orf62 KPNB1 CYREN ZNF230 PKN2 DTX3L ARHGAP27 VCPIP1 DOCK8 NBN HLA-E ITPK1 ADAR TOR1A ABI1 NCF1 STAM2 RNF24 SCLT1 CEP63

Column: pone.0138726.s006.xlsx-Immune_molecular_modules-FCGR3B_mod
Genes (98): HLA-C NCF1 STAT3 CXCR2 TRAFD1 ERGIC2 WIPF1 PANK2 CADM4 MNDA ARFIP1 ITM2B SMCHD1 RNF19B RALB ARHGAP26 DOCK8 RNASEL UBN1 CXCR1 FMR1 NMI STX3 USP15 MAP3K5 CYREN CARD8 WBP2 NRBF2 LYRM1 NCOA2 BRCA1 HSPA6 SHISA5 KPNB1 PKN2 RBM23 CEP63 TBK1 SELL TLR1 FAS MXD1 MEFV NADK PAK1 STAM2 APOL2 FBXL5 NEDD9 FFAR2 C6orf62 ZNF200 H2AC6 TMEM140 CFAP58 ZNF674 TLE4 TRIM21 BTN2A1 SP110 ZNF230 SIGLEC5 HLA-E TAP1 NT5C2 FCGR3B ASPRV1 RESF1 SLU7 FCGR3A ITPK1 SCLT1 CASP4 GBP2 TMEM154 FAM8A1 CLEC2B ST8SIA4 CIRSR RNF13 PTEN UBR2 N4BP1 TRIM25 LRRK2 POLB FAM120AOS EVI2B ADAR GPBP1 ANKRD13A PTPRN2 IRF2 TMCC3 EPHB1 TUT7 CEACAM3

Column: pone.0138726.s006.xlsx-Immune_molecular_modules-FCRL1_mod
Genes (94): ENAH FCER2 TAPT1 FCRL1 QSOX2 NIBAN3 PIK3C2B CD72 TSPAN13 CLEC17A GNG7 NEK8 DPF3 BTLA AFF3 COL19A1 KMO BCL11A SNX22 LIX1 BEND4 GGA2 DENND5B DERL3 CR2 EBF1 STAP1 KCNH8 RAB30 TEAD2 BANK1 HLA-DOA CDCA7L LARGE1 FFAR1 SCN3A SMC6 MS4A1 SLC2A5 RABEP1 TCF4 MOB3B BLNK SCN4A PLPP5 MATN1 PAX5 PAWR COBLL1 CXCR5 LARGE2 ZCCHC7 RASGRP3 FCHSD2 FARP2 BIRC3 DDR1 FADS3 KLF8 SWAP70 ABCB4 BCL7A TNFRSF13C CD19 TOP6BL E2F5 CELSR1 PCDH9 ZNF860 KHDRBS2 CIITA SEL1L3 PLEKHG1 SLC9A7 LAMC1 STRBP CD22 SIPA1L3 USP6NL CCDC191 TPD52 CD40 HIP1R ITPR1 ADAM28 BLK PTPRK ZDHHC23 LAMA5 EIF2AK3 FCRL2 KLHL14 SAV1 RALGPS2

Column: pone.0138726.s006.xlsx-Immune_molecular_modules-FCRL2_mod
Genes (94): FCRL2 EIF2AK3 CD72 KLHL14 TSPAN13 BCL11A PLEKHG1 LARGE2 CD19 FCRL1 PAX5 BEND4 CD40 CNR2 ADAM28 PTPRK CD79A E2F5 ZDHHC23 BANK1 TOP6BL RASGRP3 NEK8 CD22 ABCB4 OSBPL10 SWAP70 PLPP5 CDCA7L FCER2 PAWR BLNK FADS3 LAMC1 EBF1 QRSL1 RALGPS2 SNX22 DENND5B HLA-DOA SCN4A LAMA5 COBLL1 DDR1 CIITA SMC6 CLEC17A MOB3B SYNPO SLC9A7 TPD52 BLK KMO TCF3 ZCCHC7 BEND5 STAP1 PMEPA1 CCDC50 CELSR1 KLF8 FCRLA TCF4 USP6NL RABEP1 LARGE1 STRBP RAB30 FBXO10 RABEP2 POU2AF1 NIBAN3 DPF3 DYNC2I2 QSOX2 GNG7 KCNH8 HLA-DOB PKIG TNFRSF13C CCDC106 SIPA1L3 BCL7A GGA2 CR2 DERL3 KHDRBS2 ZNF860 SAV1 CCDC191 MS4A1 PNOC AFF3 SEL1L3

Column: pone.0138726.s006.xlsx-Immune_molecular_modules-FCRL3_mod
Genes (97): BANK1 ZNF439 SPATS2 TRAF5 UST KLF8 DISP1 SLC6A16 EFHC1 TSPYL5 EBF1 PHLPP2 FCRL2 SYVN1 BLNK BEND4 RASGRP3 ZDHHC23 OSBPL10 SLC30A4 STRBP SLC2A1 NEK8 ACSS1 NIBAN3 RALGPS2 CD72 PAWR CCDC18 ZDHHC21 DYNC2I2 IL12A ZNF135 DPF3 ADAM28 POU2AF1 TNFRSF13C CD19 ZNF418 SETBP1 CD22 RABEP1 E2F5 IRF4 TPD52 KLHL14 ANKAR CCDC50 SLC25A42 STAP1 SLC2A11 TAF1A NUP88 BLM CPAP SNX25 ZMIZ2 FCRL3 ZNF347 TCF3 EIF2AK3 PPP1R16B ZNF860 MAP3K9 MTSS1 MS4A1 TCF4 GGA2 QSOX2 RABEP2 NOC3L DOK7 SCN4A CCDC191 CNR2 BICD1 SNX22 TIMELESS PARP15 SEL1L3 RRAS2 ZNF711 LIMD1 GEN1 RHOBTB2 TLE1 CELSR1 FARP2 FBXO10 DGKD DENND5B SMC6 CXXC5 TOP6BL HIP1R RALGPS1 FAM3C

Column: pone.0138726.s006.xlsx-Immune_molecular_modules-FCRL5_mod
Genes (84): TNFRSF13C SLC2A5 NIBAN3 FCRL1 BLNK LCN10 CD19 PNPLA7 QSOX2 PLPP5 CDCA7L DDR1 CCDC191 PCDH9 HS3ST1 NEK8 RABEP2 ADAM28 KCNH8 CORO2B ABCB4 ZNF711 ZDHHC23 SLC9A7 BEND5 AFF3 USP6NL RALGPS2 STRBP PAWR MS4A1 FCRL2 TAPT1 BTLA OSBPL10 SMC6 COBLL1 JADE3 CD72 HIP1R PEG10 SNX22 EBF1 KLHL14 DENND5B FFAR1 BLK TCF4 CLEC17A BCL7A CNR2 GNG7 IFNLR1 STAP1 BEND4 CCDC106 BANK1 SCN4A CIITA ZNF860 ZNF318 FADS3 IFT57 E2F5 MMP11 DERL3 TOP6BL FCER2 SPPL2B DEXI EFCAB13 MYBPC2 C12orf42 P2RX5 FCRL5 SEL1L3 CD200 DPF3 TCF3 LAMA5 TPD52 CD22 LARGE2 KLF8

Column: pone.0138726.s006.xlsx-Immune_molecular_modules-FGFR1_mod
Genes (95): ATG16L1 CRY1 TRAF1 OTUD7B SUN2 THRA DTX3 KIF3A PLEKHA5 ABCA3 CNPY4 SV2A ZCCHC14 TC2N BCR SFXN1 GPRIN3 FBXO32 ZNF831 PLCG1 TTC39B TBC1D10A RORA CCDC136 ZFYVE28 PRKCQ KIF21A DRC2 LCK ARHGEF3 ZSWIM5 CD96 NPTXR ESYT2 BCL9L RASA3 GRAMD2B ADGRL1 WNT10B PIK3R1 AAK1 TMEM120B LTBP4 SLC2A4RG RNF125 SPOCK2 ACAD8 PRKCH NAP1L4 ENOSF1 DOCK3 FGFR1 APBA2 PLEKHG4 STAT4 MGAT4A NMT2 GIPR FYCO1 LTBP3 SLFN12L CELSR2 EVA1C AK1 CHD3 RIC8B TNIK MLLT6 ULK3 GATA3 PDE4D BICDL1 GAREM2 GALNT12 CCSER2 RASGRP1 FKBP11 LAT ROBO3 MAP3K12 ATP10A DLG3 SIGIRR RALGDS TSHZ1 CTSF DNMT1 TNFAIP3 FASN SEMA4C SPEF2 ZAP70 SMG6 KIF22 ITK

Column: pone.0138726.s006.xlsx-Immune_molecular_modules-FLT3_mod
Genes (99): SHTN1 COL8A2 CPNE8 ITSN1 TMEM150B SUMF1 KCNK6 CYFIP1 COMT MYO7A FZD5 HK1 HNMT TPP1 KDELR1 MERTK MITF TRPV4 MS4A6A ASGR2 LTA4H STEAP3 PLCB3 NIBAN2 CCDC88A CSF1R DLG4 CCDC149 KCTD12 ST14 APP HADHA MARVELD1 CRTAP GFRA2 LRP3 SLC2A9 BCAT1 MMP14 RASL11A ADISSP SLC39A11 SGK3 PRICKLE4 CTSB MAP2K1 TGFBI MRAS IQSEC2 IDH1 RAB13 SMAD1 COMMD9 ADAM9 FZD1 SLC36A4 LDLRAD3 SLITRK4 ERMAP CLPB GLCE HMGB3 STAB1 XXYLT1 MARCO PAQR4 CD33 VCAN FSTL3 CPM SHROOM1 DUSP3 MS4A14 NT5DC2 FUCA2 LRP1 GASK1B NAGA NCEH1 LIPA CTIF ALDH2 SPRED1 TMEM144 CREG1 FBP1 SLC27A1 ZNF503 SGMS2 SNX21 ALOX15B CARD9 SAP30 HTRA1 FLT3 PELI3 CD36 MGST1 HSD17B4

Column: pone.0138726.s006.xlsx-Immune_molecular_modules-FUT4_mod
Genes (98): TNFSF13 TMEM170B RNF217 CANX EPB41L3 TGFBI SLC36A4 SGK1 CCDC149 EAF1 FUT4 SGK3 MAFG AP1S2 SNX30 KLF4 SLC2A9 NAGA FGD6 LDLRAD3 DIAPH2 KCNMB1 PSAP NID1 APOA2 TPP1 AIFM3 MS4A7 ZNF385A CPVL TMTC2 FUCA2 RBMS2 PRLR SLC37A2 FCN1 MRAS MS4A6A ATF3 ADA2 CAST DLG4 CYBB DUSP6 PLBD2 UGGT2 CREG1 CYFIP1 TTYH3 CTIF FXYD6 RPS6KA4 ZNF697 LRP1 CD33 SLC7A7 ARHGAP31 PHAF1 ITSN1 LRRC59 MITF VENTX CARD9 MAP2K1 PLA2G7 SCARB2 OAF INSR DAGLA ARHGEF10L NHSL3 CRTAP ZFHX3 TDRD6 NHSL1 RUSC2 ADAM15 ANXA1 IQSEC2 ADAP2 CD300E TM9SF4 CCDC88A ERMAP NLRP3 ZNF503 UBXN11 PLXNB2 CPNE8 ZFAND5 CNTLN ZC3H12C IL17RC CD68 MTMR11 MPEG1 ALDH1A1 RASSF4

Column: pone.0138726.s006.xlsx-Immune_molecular_modules-GGT1_mod
Genes (99): ATP6V0D1 RPS6KA1 EHD1 SLC9D1 TBXAS1 ARL3 FLII S100A8 CEACAM4 PGS1 PYGL GMFG SLC11A1 PLIN3 CA4 MSRA TACC3 HYAL2 SLC9A1 KIAA2013 CAPZB MPP1 ANO10 NINJ2 DOK3 MAP1S LTB4R OPRL1 UBTD1 TMEM91 FLOT1 COQ8B ZBED11 GALK1 KAT8 ACAA1 ZNF467 SHKBP1 MKNK1 PPM1M BCKDK RHOG SLC16A3 ACSS2 ANXA11 IL10RB IMPA2 SPI1 PSTPIP1 PGD ACTB PYCARD G6PD TWF2 SIGLEC9 SEMA4A RGL4 POR MPZ ZYX TNIP1 TBC1D10B ARPC5 TMEM120A MLLT1 ANPEP GBA1 IMPDH1 SIRPA ATP6AP1 NFE2 VSIR CSF2RA S100A9 CORO7 MYL6 SIGLEC10 B3GNT8 SLC16A5 DNAJC5 PLB1 SELPLG SLC12A9 KLHL2 RAB1B PLIN5 ALDOA HCLS1 LILRA6 FLOT2 STXBP2 TALDO1 GSK3A P4HA2 NPL PSMD4 GGT1 CAMKK1 YIPF1

Column: pone.0138726.s006.xlsx-Immune_molecular_modules-GP1BA_mod
Genes (99): DHX16 TSPAN9 PRUNE1 CTTN FKBP8 VWF SEC16A PPBP GNG11 KCTD2 MPIG6B NT5M TMCO6 SCAF1 CXCL5 TNFAIP1 CHD4 CCDC71 TAOK2 FAM222B ZER1 CTDSPL SPOCD1 MFAP3L RNF34 DEF6 GP1BA PF4V1 UBR4 BSDC1 FAXDC2 SELP PEAR1 KLHL21 PTCRA TMEM40 SPARC CISH RANBP3 CALM3 NRGN ACRBP MAP1A BMP6 SH3BGRL2 MECP2 TECPR1 CMTM5 STK38 AQP10 FSTL1 ABLIM3 ZNF574 GFI1B TREML1 YY1AP1 FADD MTURN SETD1B GP9 DDX23 XPC MYL9 PINK1 ITGB3 LTBP1 LYSMD1 LRRC75A ITGA2B HDAC7 PF4 ARHGAP45 AKAP19 H2BC11 ITGB5 POLR2A SLC8B1 MYLK EPB41 ZKSCAN4 TSC2 RILPL1 SRCAP SEMA4D PCSK6 CLDN5 TPM1 SUPT6H FRMD4A TNFSF4 TOM1L2 AGPAT1 PCNX1 PDE5A WNK1 DCAF12 ELOVL7 ALOX12 AGAP2

Column: pone.0138726.s006.xlsx-Immune_molecular_modules-GP5_mod
Genes (95): RASGRF2 DOCK9 NAP1L3 HABP4 RNF157 PLD6 ITGA6 SYDE2 CAMK4 PLCG1 PLEKHB1 OXNAD1 TRABD2A LTBP3 TESPA1 LINS1 SNPH VSIG1 CCDC85C DPP4 EDAR HID1 RCAN3 MAN1C1 IL7R MAL SLC7A6 TJP3 ZNF862 PRKCA GCNT4 RHPN1 PPP1R3F CD6 BCL11B TBC1D4 ACSL6 CACNA1H ATP8B2 PLEKHG4 HKDC1 THEM4 ATG9B ABCD2 ITK HAPLN3 FAM184A NDRG2 SYNGAP1 GP5 TRAT1 EEIG1 PLPP6 CD28 NOS3 AMIGO1 RTL10 SATB1 REXO2 TNFRSF25 FBXL16 TLE2 INPP4B NLGN2 DCHS1 TCEA3 APBB1 ADTRP MLLT3 RAB15 PIK3IP1 OBSCN SLC22A17 GPRASP1 LMTK3 PCED1B GAL3ST4 TCF7 EPHX2 CACNA1I LEF1 LRATD2 NIPAL3 KANK1 PBX4 RETREG1 CDR2 IFT38 PLA2G12A TMEM25 UBASH3A CDC50B ABLIM1 DGKA IL6ST

Column: pone.0138726.s006.xlsx-Immune_molecular_modules-GP9_mod
Genes (100): VWCE UBB HAGH CAVIN2 MFAP3L AHSP UBL4A SMIM5 CLU MAP1A TSPAN9 GLRX5 PBX1 CTTN SPOCD1 GATA1 LTBP1 HMGCL TMEM102 TMCC2 GFI1B PTCRA UBXN6 PCSK6 RUNDC3A SMOX PRKAR2B MLYCD XK MYL4 TNFSF4 SH3BGRL2 HBM CLDN5 BEND2 CTDSPL FAXDC2 RUFY1 TTC7B ITGB3 TUBB1 OST4 ACRBP FKBP8 MIMS2 MPIG6B GP9 SMIM24 PF4 MFSD2B PTGS1 ABLIM3 RHOBTB1 HEMGN KLF1 ESAM PF4V1 ITGB5 GMPR UBA52 PEAR1 ZSWIM3 H3C10 OSBP2 PGRMC1 TAL1 AQP10 IFIT1B MAP3K7CL NRGN ELOVL7 DMTN MYL9 HBA2 MYLK SPARC NPRL3 GFUS CMTM5 GUCY1B1 TREML1 SLC38A5 SIGLEC8 PPBP H2BC11 NT5M GNAZ AKAP19 FSTL1 EGFL7 ITGA2B METTL13 ENKUR CXCL5 GNG11 PDZK1IP1 HBQ1 TMEM40 SLC25A39 GYPC
